Paper: PMC12824659 (part 5 of 9)
Gene lists read by software from the paper's tables and supplementary files (Rummagene). Names were converted to human gene symbols, whatever the organism studied; row order is not kept.

Column: BLOOD_BLD-2024-027692-mmc9.xlsx-Zhang_et_al-Unnamed_37
Genes (351): CHERP, PIK3C2B, BAG5, BCL2L11, HSPA14, GMEB1, NUP160, KCTD6, STIL, XPO4, AP4B1, E2F2, DUSP12, SPTY2D1, ZNF317, RFC1, YJU2, RAD9A, USP1, H2AC18, UBA6, FAIM, LMNB1, DIABLO, CARHSP1, CENPN, PHLPP1, PIM2, NUDT15, PAXBP1, INTS6, CAMK1D, RELL1, H2BC3, PAQR4, E2F7, KLF16, CSKMT, PITPNM2, SHCBP1, CSNK1D, MYBL2, NAIF1, WDR76, RALGPS1, H2BC17, DSCC1, CEP72, H2AC16, H2AC11, H3C10, STAG1, CBX8, CMC2, AURKB, INO80, NUP85, RBBP5, SPRTN, PWWP2A, HEXIM1, NLRP1, SUZ12, LIN54, CDK14, MED19, PPAT, SIN3A, NCAPH2, SKP2, SUCO, DDX20, LRR1, APOLD1, POLQ, DDX39B, BPTF, CDK16, GTPBP1, PKMYT1, SMPD4, PARD6A, TMEM243, BRMS1L, CHRAC1, GPBP1, HNRNPH3, RNF138, CENPL, ABCD3, MKNK2, PHF5A, NEIL3, ZBTB11, H1-2, SLAIN1, CNOT1, POLDIP3, DOT1L, CBX2, N4BP3, CDC25A, MAP1LC3B, ZNF367, TRMT44, SRRT, NEIL1, H4C5, MAPRE1, BUB3, GINS3, SMARCD1, FANCB, CHD8, KANSL2, E2F1, ABHD3, CHUK, BTG2, H4C6, H2AC8, DTX4, WDR20, WDR62, EZH2, H3C2, PCGF5, COQ10A, SMC4, HDAC5, ASXL1, H2AC21, DGKD, CCNK, ULK2, GNL1, SIK1, SMG6, EIF4A3, PUM1, BARD1, HACL1, KCNK12, RSRC2, CENPO, GPR146, H4C8, SPHK2, H3C3, NUF2, CHML, UBE2A, CXXC5, NFATC3, NFYA, H2BC9, PTBP2, TSC22D3, TTF1, CIPC, NCAPG, MED26, LIMK1, PTCH2, H1-5, NMT2, H3C12, PPP1R37, PCGF6, RMND5A, TWF1, PLEKHM1, SMIM13, RAD51, HIP1R, AKAP17A, SLC20A1, IGHMBP2, HYPK, MAD2L2, LSG1, H4C2, CRKL, H2BC18, SYNE2, DNAJC9, ZNF384, CBFA2T2, ESCO2, CD72, EDRF1, PDS5B, GPATCH8, ROR1, ATG16L1, OSER1, SERINC2, KHSRP, ZC3H18, MAPKBP1, HELLS, PPM1D, IRF4, H2BC14, RBM15, ANKHD1, PRKCE, MIS18BP1, MTMR1, CIC, NELFA, SLC35D1, RABEP2, H3C11, CTPS1, CDCA5, SFMBT1, H3C8, E2F8, WEE1, RBM38, RAD1, BLK, SYVN1, TMEM87A, TRA2B, FBXO45, NUP50, POLR2M, DTX1, SLC16A1, ZNF92, H4C14, H2AC15, PANK2, TCF3, CEP76, CKAP2L, ARRDC2, POFUT4, CDK11A, RTTN, H2AC13, MAP3K4, PYGO2, DBF4, ABCG1, H3C7, ZNF296, H2AC14, CD19, H2BC13, FAM111B, POLR1C, CTCF, SESTD1, JADE1, ING1, RBM22, EZR, LRRC57, CLSPN, H4C1, PSMC3IP, H4C4, PLAA, H2BC5, UBN1, AP4E1, FANCM, MKI67, EIF2AK3, PHLPP2, H2AX, CEP97, SIMC1, AHI1, DCAF15, CXCR4, PPP1R10, CD79A, CCDC93, PCNT, PRPF3, PHTF2, FAM111A, NDC80, ZBTB35, VPS4B, AHDC1, OSBP, SMNDC1, DDX19B, TAF3, H3C4, KHDRBS3, PNPLA8, H2AC20, CDKN2A, MAPK8, FBXO33, TRA2A, BAZ1B, DDA1, CEP85L, CDKN2AIP, ARHGAP33, H2AC12, KNTC1, FAM76B, H4C3, RAB2B, CRNKL1, MTA2, VPREB3, KMT2B, IGLL5, DONSON, SRSF10, H2AC4, DNAJC21, HRK, USP38, BRD2, ZNF836, RAPGEF5, NPPC, RGS2, CD79B, ABHD15, DRC8, CBX4, MASTL, PDK1, RAF1, ICOSLG, PRKD2, SLFN13, NFKBIB, CIAO3, MCM9, NFATC2IP, BCL7B, CDKL3, ZNF576, H2BC15, TCL1A, TIPIN, GPS2, H3C1, H2AC17

Column: BLOOD_BLD-2024-027692-mmc9.xlsx-Zhang_et_al-Unnamed_38
Genes (274): TRANK1, XPNPEP2, CASP7, STARD3, CAPN3, ARHGEF7, STAG3, ZNF154, FBXO33, MILR1, PRCD, CCDC81, MDM2, SPTBN1, SLC8B1, ZNF790, ENTPD4, NUP88, ST3GAL1, S1PR4, ZNF827, RCSD1, NT5C2, PSD3, ZNF22, TAPT1, ZNF281, PELI2, NIPBL, MTF2, GLRX, UBL3, LAPTM5, KANK2, CSGALNACT1, STK38, RNF43, TP53INP1, SHOC2, PDE4B, PNISR, CEP135, TAF7, PKD2, ZNF263, ELK3, RAG2, GRAP, SEMA6A, CIAO3, ZNF134, MAP1LC3B, TUG1, SYNE3, CSNK1E, UBE2J1, KIN, ZCCHC3, LMF1, E2F5, SIAH2, ZBTB18, ZMYM2, NR3C1, YOD1, UBE2W, ZXDA, RPS4Y2, KMT2E, HMHB1, SSBP2, ARHGAP27, TMCC1, ZNF439, SMARCD2, SSH2, PRDM2, CCDC117, DTX1, CMTM7, KLF3, LHPP, JMJD1C, ATXN7L3B, BRWD1, PXDN, KLHL24, RSF1, ZHX2, TRIM44, SH3TC1, LIG4, TTBK2, FOXO1, MT1X, RIMS3, MME, DNAJB14, PPP1R37, GPR176, YBX3, SLC35E2B, CHD9, EDEM1, SECISBP2L, DUSP26, GNG7, LEF1, ANKRD17, LDLRAD4, MPPED2, CD99, BTBD3, SOCS2, UTRN, TGFBRAP1, MEX3C, ZNF75A, RAG1, MIER3, ZSCAN2, HPS4, GAB1, IKZF5, WASF2, GFI1, PRPF38B, THAP1, CTBP2, ARPP21, BACH2, LRIG1, RNF169, TCF3, PIK3CD, DYRK2, ZNF224, VPREB3, TERF2, TSPAN14, BCR, ISG20, MBNL2, GPC2, SNX29, INO80, EBF1, ZBTB44, HMCES, UBXN7, ARAP2, TCF4, ERG, RRM2B, DNTT, TMEM243, CLEC14A, SLC16A2, AHDC1, CD79A, SLC35D1, PNPLA7, RNF44, GALNT7, CD79B, FAM171A1, CDK9, EFHC1, ZC3H12D, KDM4C, CMTM8, MYLK, MDM4, PIAS1, HHIP, ZNF101, FHIT, MYO5C, JUP, ZFX, DCAF16, POU2AF1, CILK1, RB1CC1, MLXIP, AKAP12, PKN2, YTHDC1, BTG2, RELL1, CREBRF, SMAD4, ZCCHC7, TBC1D10C, PPFIBP1, RNF152, SYVN1, SYT11, PPP2R2C, CD9, NEIL1, TLE4, P4HA2, ZNF844, PBXIP1, CD81, CLK1, TTC7A, TIFA, PPP3CC, ABHD17B, CCNT2, ABI1, TOP2B, UNKL, RNF103, VPS26B, POU2F1, GPSM1, CREB1, NAV1, PAG1, BCL11A, KMT2A, CDK13, CDS2, NPY, GBP4, PLA2G15, QRSL1, PIK3CA, TCP11L2, SCHIP1, PCMTD2, RBM38, MZB1, ATP6V1G1, GAB2, IP6K1, PLEKHF2, DYRK3, ABCD4, RBM5, PTAR1, SMAD1, TNK2, BAZ2A, APBB1IP, LRRC28, BLCAP, SNX2, PHF10, ABHD13, CYFIP2, FXYD2, ERGIC1, TCL1B, KLF7, BEST3, ITPR1, VPREB1, MACROD2, SNX20, MAPKBP1, YPEL3, REST, ANKRD10, DOK3, PIK3C2B, RIMKLB, FBXO3, A1BG, ERICH1, INTS10

Column: BLOOD_BLD-2024-027692-mmc9.xlsx-Zhang_et_al-Unnamed_39
Genes (619): PRP4K, NEIL1, KLHL24, ZSCAN30, PRDM2, ATM, ARGLU1, GPSM1, NAV1, PKD2, USP42, MAP3K3, MEX3C, ZBTB33, SRSF11, EPS15, HMHB1, SSBP2, ZNF274, NT5C2, ERMN, MME, SFXN5, PSD3, ZBED6, LRIG1, UBE2J1, TMF1, ZNF827, LIMD2, SPTBN1, P2RY14, IBA57, TLE1, ZBTB44, CCNT1, ZMYM2, ATOSA, RALGAPB, HBP1, MIS18BP1, SLC7A6, FBXL3, SLC25A36, PUM2, N4BP2L1, KMT2A, JARID2, RBAK, ZCCHC14, TNRC6C, CUL3, DGKD, NGLY1, GAK, ZNF699, LRCH1, BICD2, ABCD4, PPP1R10, COL5A1, CIAO3, CD22, UTRN, BCL7A, PPP6R2, DYRK3, BACH2, KAT6B, SAMD8, GATAD2B, BEST3, JUP, SCML2, EPC1, PSMA6, PCM1, TRIM44, BTN2A1, CAPN3, BRF1, KLF7, GPC2, HNRNPH1, MLXIP, CREBBP, NKIRAS1, TCP11L2, CD79A, CHST15, LMF1, MAML3, ARHGEF7, PLEKHF2, ZKSCAN8, NLRC5, PRPF38B, TMEM243, SECISBP2, RB1CC1, FBXO11, THAP1, DCP1A, SBF1, MYO5C, LHPP, GLS, PAX5, HECA, TRAF6, CDK9, REST, STARD3, ZNF326, CHD9, INTS10, XPNPEP2, MBNL2, FNIP1, RNF6, ANKRD50, MGA, RICTOR, RAG2, RBM33, UBL3, FAM117B, FXYD2, BLCAP, TAOK1, TUG1, PGM2L1, PNPLA7, GSAP, ANKRD10, UBR2, ZXDA, ATXN1L, CTDSP2, N4BP1, ARPP21, POU2F1, PRRC2B, SMAD1, CHML, HMCES, STAG1, ABHD17B, ADNP, PI4K2B, ERICH1, THOC1, GPBP1, MAU2, CUL5, TRPS1, GAB1, WDR26, ZNF101, HLA-DOA, TMCC2, ATP6V1G1, RRP8, PIK3CD, SEMA6A, ACSS1, SNX2, HPS4, RIMS3, CCDC117, ZNF430, GRAP, TRANK1, UBR5, MEF2A, PDK1, USP22, LIMD1, SIAH1, ZNF22, FBXO3, KIF21B, DSTYK, BTBD7, TARDBP, LONP2, BRD4, POLA2, TIFA, SLC35D1, PARP14, ARAP2, YPEL3, SERINC5, ERCC6L2, ZNF75A, ZHX2, SLC35E2B, XRN1, RSF1, AKAP12, IKZF5, TRIM33, PAN3, CSGALNACT1, TNRC6B, KLF3, TCOF1, RELL1, ZNF37A, PRKX, TTC7A, ZNF439, CDK13, ZNF33A, ZNF154, TMEM106A, PIK3CA, RBM39, MEF2D, PPP3CC, ZC3H12D, VPREB1, PRCD, DNAJB14, RAB3GAP1, NLRP1, MAPKBP1, ITPR1, PHLPP1, ZNF708, ATP8A1, GBP4, MAN1A1, ABI1, NRIP1, RCSD1, ANKRD17, ATXN7L3B, SECISBP2L, ATF7IP, ZMAT1, SCMH1, MYCBP2, ERG, KHNYN, PMAIP1, TAB3, RC3H1, PTAR1, USP9X, STK38, XRRA1, TOR1AIP2, SYT11, RNF103, SH3TC1, ATG2B, KAT6A, ARID2, NPY, RBM5, TTBK2, GAB2, ZNF281, CREBRF, ZEB2, ZNF207, CSNK1E, GPATCH8, GFOD1, ERV3-1, SMAD4, PAFAH1B1, HIC2, TCF4, LMBR1L, MZB1, UBE2W, CD109, ZCCHC3, TASOR2, MDM4, SMG7, BRWD1, MDM2, KCNA3, SHOC2, ST3GAL1, SYVN1, GFI1, RAB18, BCR, SLC12A6, CDS2, ZNF644, FAM91A1, RBM38, RNASEK, UNK, YOD1, KDM5C, CRIM1, CLK1, AGFG1, IP6K1, TCF7L2, CASP7, SCARB1, PPP1R37, CLN8, CASD1, ZNF652, CD9, KIAA0040, FHIP2A, SSH2, LDLRAD4, TRIM59, TOPORS, ROCK1, RBM6, DNAJB2, BTBD3, ARHGAP27, TAF7, TLE4, VHL, RANBP6, AKAP9, USP6NL, PSPC1, TSPAN14, SLC7A6OS, USP34, ZFYVE1, MGAT5, CDK19, RHPN1, LRRC58, YBX3, CLINT1, INTS3, MBTPS1, HIP1R, KANK2, PEX26, SREK1, PANK3, ENTPD4, CRLF3, EFHC1, TRA2A, KMT2C, DUSP26, CREB5, CREB3L1, SESN1, CNOT2, RNF44, IFT80, PNN, PITPNM2, PELI2, SEC63, CERK, PBXIP1, CILK1, TMCC1, GKAP1, B4GALT4, PHC3, JADE2, TAPT1, BTG2, MSL2, ARIH1, EFR3A, SCHIP1, ARID4B, CEP95, GRAMD1B, RAB11FIP2, ZNF441, ZNF844, LAPTM5, RNF169, ELK3, ZNF493, MACROD2, PFKFB2, SOCS2, MKLN1, CMTM7, KDM4C, OTUD6B, PHF3, CDKN1B, VEZT, LRRK1, BRD1, RRM2B, TLK2, FOXO1, SMARCD2, PUM1, RMND5A, WDSUB1, PPP2R2C, RIMKLB, DNTT, BPTF, VPS26B, NUP88, SH2D3C, ZYG11B, TRIM22, SLC16A2, CNOT4, MYEF2, MT1X, ZFX, YPEL5, TRABD, PIK3C2B, EBF1, SNX25, CCNT2, GPR176, RPS4Y2, NCOA2, DDX39B, LRCH3, ISG20, UHRF2, CELF1, NIPBL, MED13, TRIM52, ALG12, GSPT2, EIF2AK3, SP140L, RNF43, ZNF124, PHF21A, ZNF280D, PKN2, CTBP2, STAG3, SF1, PIAS1, A1BG, GLG1, HHIP, UBE2B, MPPED2, MYB, RBM25, RB1, RNF19A, S1PR4, EZR, PHF8, GABBR1, EPM2AIP1, AHDC1, SIAH2, MAP1LC3B, CHD1, GABPB1, CYTIP, ZNF134, CEP350, CEP135, RNF152, ZNF107, ABLIM1, ARID5A, FRYL, PEG10, CLEC14A, SP4, ZNF736, POLR2B, CD79B, SESN3, NR3C1, GNG7, ELP2, ZBTB18, TBC1D10C, MED13L, ZBTB10, PCMTD2, UNKL, ZBED5, FHIT, RAG1, CENPC, BTG1, CREB1, CAMK1D, WASF2, TNK2, VPREB3, ZMIZ1, OGA, INO80, HMBOX1, SDE2, KMT2E, DDX6, DOK3, ZNF292, IRGQ, JMJD1C, TBC1D17, E2F5, PCMTD1, ZNF551, SNX29, ATG14, SENP7, NPIPB5, SKIL, SLC8B1, ATXN3, KLHL6, AFF4, CHD6, MYLK, DDX17, CSRNP1, ABCG1, AUTS2, ESCO1, TERF2, PNISR, BAZ2A, PDE4B, MIER3, RCN2, ATP1B3, ZNF451, SETD1B, TCL1B, YTHDC1, BOD1L1, ITGA5, MAPK8IP3, SLC38A1, DDB1, TP53INP1, FAM171A1, SNX13, DYRK2, NARS1, DICER1, ABHD13, BRAF, UBXN7, IRS2, STK32B, STARD9, APOL3, TOP2B, QRSL1, OTUD4, RABEP2, CNOT6L, CD2AP, DMTF1, WFS1, KANSL1, SYNE3, BBX, SNX20, KIN, PLA2G15, AFF1, BCL11A, PXDN, GALNT7, CYFIP2, MTF2, ITSN2, LIG4, FOXP1, OGFRL1, FBXO33, ABCA1, INO80D, N4BP2L2, KPNA5, PHF10, YIPF4, ZNF776, SPIDR, DCAF16, FAM53B, ZC3HAV1, SON, CLK4, RBM26, RFX3, PAG1, ELF2, TENT2, TCF3, DTX1, TGFBRAP1, ERGIC1, MBTD1, PPFIBP1, SLC38A2, ZNF821, EDEM1, PPM1L

Column: BLOOD_BLD-2024-027692-mmc9.xlsx-Zhang_et_al-Unnamed_40
Genes (272): LIMK1, DOP1B, FBXO3, CCDC69, CDHR3, NIBAN3, VOPP1, BCL2L11, PCDH9, BRD4, MKNK2, PPP2R3B, MAPRE1, CXXC5, SPRTN, TRAPPC10, E2F5, TAGAP, RCSD1, CUL3, JMJD1C, LMBR1L, IGLL5, A1BG, ZNF821, MEX3C, SNX30, NPPC, RHOH, ZHX2, LAMP5, CHPT1, ATP8A1, SYVN1, RRM2B, UGP2, CSNK1E, NFKBID, SLC37A3, TCL1A, CMTR2, ST3GAL5, CD19, CCDC141, BPTF, MACROD2, CCNG2, RAB30, BLK, POLM, MPRIP, KANK2, ZNF844, ZBTB33, KLF16, TLE4, RABEP2, LFNG, KLF13, TASOR2, SOX12, CHD7, ADARB1, S1PR4, HS3ST1, TRABD, PEG10, CRIM1, ARPP21, USP28, GPC2, MTSS1, GORASP1, PLEKHG1, TBC1D1, ZNF296, SIMC1, ZBTB18, LHPP, CYB5R4, KANSL1L, FCRL1, LDLRAD4, IFNAR2, USP46, DIPK1B, BEST3, DIS3L2, SPIB, DGKD, SYF2, S1PR1, ABHD15, TMEM62, ZEB2, LONP2, SECISBP2L, PAX5, THUMPD1, ZNF101, CHCHD7, CDKL1, KLHL24, NLRC5, EIF2AK3, PITPNM2, NIPBL, BCL10, PPP1R2, EHMT1, ACSM3, MTMR1, BTG2, KLHL2, ZDHHC23, PARP15, UCKL1, SLC8B1, CD37, PIK3C2B, OGFRL1, ANKRD11, LRP10, ICOSLG, CEP250, STIM2, NSMCE1, GPR82, EIF1B, BTG1, TOX2, TERF1, REPIN1, AEBP1, DOCK10, MICAL3, ABCA1, PCGF5, IRF4, TCL1B, UXS1, RNF103, ATG4D, CECR2, ADAM19, FADS3, KDM1B, H2AC18, INTS4, RHBDF2, RGS2, TLE5, HES6, MGAT5, WASF1, TRA2B, RIMS3, RAPGEF5, KIN, B4GALT1, ANKRD49, AFF3, PRDM2, YPEL5, FBXW4, FOXP1, RNGTT, TWF1, NRDE2, NMT2, IKZF2, GAS7, MME, DTX1, IQSEC1, ZNF706, MYLIP, RNF41, CREB1, APBB2, BTBD3, HIP1, RASGRP1, CD79B, TLE1, TMEM243, DOK3, MID1IP1, BACH2, BCL7A, TMCC1, NIP7, YPEL3, MDM4, TMEM38A, KLHL14, PRKCE, INTS10, CMTM7, SLAIN1, NCOA3, CDC40, TAPT1, TCP11L2, NUAK2, SEMA4B, BCOR, PHF8, FAM53B, ZCCHC10, INPP5D, TTN, LYN, CD72, CDKN2D, RBM39, CHST15, TAF11, RBM38, GTF2IRD2B, UHRF2, PHACTR1, EPC1, SNX25, FBXO25, HRK, ZNF441, TEP1, BAZ2A, HCK, ASXL1, BMP3, NCF1, RAG2, NEIL1, UBXN1, DNMT3B, SLC9A7, MBNL2, TRA2A, CASK, PIK3CA, RALGPS1, CNR2, SPTBN1, GPR146, RNASEK, ZNF92, TP53I13, HIP1R, TCF3, PELI2, ITPKA, INO80, SNX29, P4HA2, UNKL, RELL1, ROR1, KCNK12, TRIM22, CDC25B, ADAM23, DNASE1L3, ABCG1, TTC21A, YPEL1, LIMD2, MYO1C, HHIP, TMT1A, TIFA

Column: BLOOD_BLD-2024-027692-mmc9.xlsx-Zhang_et_al-Unnamed_41
Genes (137): CEMIP2, KDM4B, NSF, USP8, GGA2, STK4, SNX29, PRDM2, PILRB, MANBA, TTN, PPFIBP2, ANKRD49, STAP1, AP1S3, ARHGAP24, CEP120, ICOSLG, CUL3, FCRL1, SIMC1, STIM2, COL19A1, P2RX5, GSAP, ADAM28, RASGRP1, SP100, BCL10, NFKBID, FOXP1, FCER2, PHF20, PEG10, SNX25, DNMBP, BLK, REL, ST6GAL1, SIK1, HLA-DQA1, IL4R, PLEKHA2, CASZ1, ZNF775, ZBTB10, CD83, SIPA1L1, P2RY10, RELB, QSOX2, CSNK1G3, NFKB1, TENT5C, RIC3, TMEM62, BIRC3, RAB30, GPR18, RHBDF2, NFKB2, MGAT5, SMCHD1, PRKCE, FARP2, ANKRD12, BCL2L11, BTG1, PARP15, HIP1R, PDE4B, GARRE1, USP28, DUSP8, WHAMM, CD37, OTUD1, TRAF3, CHPT1, SLCO4A1, SETBP1, ARHGAP25, HVCN1, BANK1, RESF1, TAGAP, CCDC93, SP140L, PELI1, TLE1, CD79A, ZEB1, EZR, COBLL1, SNX9, ANKRD44, PRDM4, ZNF318, PARP14, TMEM156, RASGEF1B, AFF3, TNFRSF13C, TCOF1, ALOX5, PLEKHA1, CHD7, TCP11L2, NCOA3, NUAK2, ZBTB32, BACH1, SIPA1L3, TAMALIN, MS4A1, RHOH, LY9, ISG20, RALGPS2, CNR2, MBNL2, CD22, MACROD2, CXCR5, CHMP7, PWWP2B, OSBPL10, CD40, SP140, PLEKHG1, FCRL2, MAPK8IP3, KLHL5, SMAP2, USP34, BCL2, AGPAT5

Column: BLOOD_BLD-2024-027692-mmc9.xlsx-Zhang_et_al-Unnamed_42
Genes (189): LTA, CD37, SMAGP, CXCR5, SYTL1, FCRL2, SFMBT1, ZNF821, TNFAIP8, HLA-DQB1, NFKB2, ANKRD13A, CLDND1, CD19, P2RY10, USP28, NFKBID, LTB, BLK, DMXL1, FCRL1, DUSP22, VPS53, NCOA3, SPIB, RHBDF2, PPP1R3G, CARD11, BANK1, CBX7, ARHGAP12, POLM, AIM2, AGMAT, IRAK4, TMPPE, U2AF1L4, ST6GAL1, VOPP1, NSF, STAP1, SP100, SNX25, HLA-DPB1, CNR2, ST8SIA4, KIF5C, HES1, DUS2, CHD7, LMBRD1, TNFRSF13C, TUT7, ZNF257, PHTF2, TRAF5, IRAG2, GRAMD1C, PLCG2, FUT8, COL19A1, PLCE1, GNG3, ZBTB32, SEMA4B, BCL10, PTPRCAP, TRAF3IP3, PPFIBP2, TRAF4, ZBTB40, GCNT2, CD22, GPR3, ACP5, ISG20, PRDM4, ANKRD44, ARHGAP25, TIRAP, CDYL2, TNIP2, CD180, ADCY1, SLC25A42, DRAM2, CA11, TATDN3, MS4A1, ADAM19, TFEB, COBLL1, HLA-DQA1, SH3BP5L, EPS8L2, GEN1, RRAS2, CD83, MICAL3, TUBB4A, POTEG, SOX5, POU2F2, KLK1, PLEKHG1, MAPK8IP3, CCDC141, TBC1D10C, ZNF775, RASSF6, PCSK7, LRRC24, SIPA1L3, FBXO2, SCIMP, CCDC88C, TAF6L, H4C16, TAL2, RALGPS2, DIPK1A, TRAF3, FCGR2B, RASGEF1B, QSOX2, TMEM156, TRIB3, BCL2L11, LENG1, USP21, RIC3, RNF145, TEP1, PNOC, ZBTB24, TTN, SETBP1, TBC1D17, CPNE5, LIMD2, EED, TNFRSF13B, RELL2, SMCHD1, CLECL1, ARHGAP24, DEF8, CD52, SYNRG, ZNF17, HLA-DMB, TTC13, GTF2E2, CD40, AMFR, FCER2, TMEM175, POU5F2, GPRC5D, TMEM154, FCRL5, ZCWPW1, POU2AF1, SLC29A3, PRKCB, CRIP1, GPR18, ANKRD53, PARP15, P2RX5, SH3BP5, SP140, SP110, LY9, OSBPL10, ZMAT3, MTSS1, ZFAND6, DRC9, POLD4, MBD4, HLA-DOB, ZBP1, FAM222A, TBC1D9, TMEM102, CHCHD10, PPP3CC, CD79A

Column: BLOOD_BLD-2024-027692-mmc9.xlsx-Zhang_et_al-Unnamed_43
Genes (329): PDXK, GPR108, SPCS3, SSR4, SUB1, IFT27, CCPG1, FICD, ST6GAL1, ATRAID, TMEM205, LRP10, CNPY2, UFM1, SCAMP5, PIGP, CADM1, KRTCAP2, TENT5C, DNAJC3, YIF1A, ARSA, CD38, KCNMA1, KDELR2, KCNA3, RPL36AL, SLCO4A1, SEL1L3, EHD4, OS9, EIF2AK3, EBAG9, SLC17A9, CYB561, EYA2, TMCO1, FCGR2B, METRN, PAIP2B, LSR, WIPI1, SURF1, PLCG2, WNT5B, NMRK1, TMED9, TOR3A, CCR10, DNASE2, ALG14, MEI1, PPCDC, AGA, FAM3C, HLA-DOB, PDIA4, PINK1, DERL3, PODXL2, WDR45, ARL1, ZNF821, TMED10, PREB, SSR3, RHOD, CCDC167, CHST7, SLC35B1, OTUD1, TBL2, SEC61B, MAPK13, ISCU, UBA5, ARF4, C1GALT1C1, PLAAT3, TBC1D9, ST6GALNAC4, P4HTM, RPS19BP1, ADAM19, SLC33A2, GAB1, MANEA, COX17, MANF, TMEM208, TCN2, ATP6V0E1, PERP, MZB1, SSR2, APOBEC3G, SEC11C, CLPTM1L, CUTA, CIBAR2, BIK, BTD, SRPRB, SCNN1B, PMM2, KDELR1, IDUA, SIL1, SEC61G, TXNDC15, CLECL1, TMEM258, ZNF215, POU2AF1, A1BG, ELL2, TUBB2B, HSP90B1, XBP1, FBXO6, TNFRSF13B, SMUG1, YIPF2, PAOX, ISG20, ZBTB38, LMAN1, RAB30, FCRL2, DPP7, TSLIG1, IFNAR1, TXNDC5, SLC1A4, TAPBPL, HSPA13, CSGALNACT1, CFL2, HSD17B8, DESI1, PELI1, TMEM156, TMEM107, NAGLU, GMPPA, BEX5, HERPUD1, CBX7, MCEE, HDLBP, CTHRC1, TMEM238, LRPAP1, JSRP1, SERP1, DNAJC10, SPCS1, ATG4A, ARFGAP3, PIM2, TMED4, LY9, ATF5, EPS8L2, MGAT2, TNFRSF17, TMBIM6, ICAM2, TNIP1, TNFRSF18, PTCH2, SLAMF7, ERN1, DEF8, CCM2, SEC61A1, SEL1L, MBNL2, SLC25A4, AQP3, SRP54, DNAAF1, PSENEN, DPEP1, SPCS2, PNOC, SPAG4, LSM10, TM7SF2, SAR1B, ITM2C, TXNDC11, EMC7, CADPS2, TRADD, FKBP11, CD27, HAX1, EDEM2, ERGIC3, TMEM134, ZBP1, CRELD2, PARM1, TRAM2, QPCT, CD59, SDC1, FAM174A, MAN1A1, CDK2AP2, LMAN2, ERGIC2, B4GALT7, REEP5, SIK1, IFNAR2, CLCC1, PRCP, DPM3, MRPS31, DENND5B, GPRC5D, FKBP2, TMT1A, LMBRD1, SLC39A7, SEC24A, PRDX4, LMF1, FAABTP, RPS27L, SLC50A1, DDOST, TMED2, UBE2G1, TGFBR3L, DENND2C, BHLHE41, GPR160, RAB40B, PDIA6, CLPTM1, IGF1, B4GALT3, BCAR3, FCRLA, CREB3, RER1, TMEM59, CFLAR, BMP6, CERCAM, IGLL5, PDK1, YIPF3, BCL2, NFE2L3, NPC2, DRC9, TSPAN31, FUT8, LARP1B, CHCHD10, ERLEC1, CCDC88C, HM13, P4HA1, CAV1, IL5RA, TRAM1, CHPF, SLC22A17, ORMDL2, DERL1, FBXO2, RAMP2, DNAJB9, DNAJB2, UBE2J1, ORMDL3, BTN3A2, PRADC1, UFSP2, KDELR3, CHID1, PCSK1N, CPNE5, SEC62, ABHD14A, ADTRP, SPATS2, OGFOD3, SDF4, FCRL5, ALG5, PRDM1, BET1L, RABAC1, ZNF688, LY96, HYOU1, TMEM230, TPD52, WNT10A, NEU1, VOPP1, MPC1, UBALD2, RASGRP3, AMPD1, ZNF706, NCOA3, QPRT, IL2RG, OST4, GORASP2, LYPD6B, SDF2L1, COBLL1, SLC38A10, STAP1, PIF1, PKHD1L1, PLA2G2D, ITGA8, CST6, FBXW7, GNG7

Column: BLOOD_BLD-2024-027692-mmc9.xlsx-Zhang_et_al-Unnamed_44
Genes (159): SNRK, ARHGAP15, PGAP1, RASGRP1, CD3D, ANXA2R, TNFAIP3, ITK, DUSP8, RIC3, GARRE1, BRD9, CAMK4, CNOT6L, SH2D1A, JUNB, SMCHD1, WHAMM, FYN, CIB1, CD2, CEMIP2, DDX24, IL21R, PDE3B, CCSER2, MECP2, CD3G, KLF2, IL32, TENT5C, CD48, JMY, LEPROTL1, TBC1D4, SEMA4D, CCDC57, CD28, LTA, IL7R, ABLIM1, SH3YL1, JOSD1, TSHZ2, PLEKHA1, PRDM1, CCR6, TOB1, PASK, BAZ1A, CD96, GATA3, ARL4C, TNFSF8, SLC2A3, EML4, SLC26A11, FXYD7, SYNE2, BCL11B, NELL2, SMAP2, SDR42E2, SKAP1, FBLN7, CASK, HABP4, MAD1L1, LTB, ZC3H12D, LCK, TOMM7, AQP3, ICOS, CD6, N4BP1, ITPKB, CD5, EEIG1, SFMBT1, SESN3, PPP2R5C, TNF, DNAJB1, UBE2B, CXCR5, CREM, SEPTIN1, TENM1, DUSP16, TTC39C, SH2D3A, ABTB3, SGTB, NR4A2, ZFPM1, FOXP1, TCF7, BCL9L, ZNF331, RPL17, ANKRD12, OXNAD1, FAM177A1, P2RY10, HERPUD2, BATF, POLR3E, PERP, SP140, SPOCK2, PCSK1N, ARID5B, PBX4, GIMAP7, OPTN, RASSF3, TRAT1, PHF20, MTFP1, GIMAP5, RCAN3, RNF125, HELB, LYPD3, BMAL1, AP3M2, NOSIP, CD69, BIRC3, MBP, PHF1, USP36, CDC42SE2, TRAF1, RASA3, FLT3LG, HAUS3, TGFBR3, CYTH1, GPRIN3, PIGA, LAX1, P2RY8, IL4R, ZEB1, INPP4B, GPR183, RORA, RHOH, CLEC2D, ZFYVE28, MAL, TNFRSF4, CORO1B, KLF12, TNFRSF25, CD3E, PIK3IP1

Column: BLOOD_BLD-2024-027692-mmc9.xlsx-Zhang_et_al-Unnamed_45
Genes (164): JMY, IDI1, CLEC2D, SESN3, CD7, TCEA3, ZFPM1, GARRE1, GPR18, SC5D, NDFIP1, NR4A2, TRAF1, PPP2R5C, CCSER2, TENM1, TRAT1, FBLN7, SLC2A3, LTB, USP36, PLCL1, LYPD3, CIB1, SERINC5, H2AC15, UBE2B, PLEKHA1, DHX36, MAL, CEMIP2, OXNAD1, MBP, CREM, ADTRP, ITPKB, APBA2, RIC3, IL7R, PHLDB3, PASK, KLF2, MAD1L1, ZBTB25, CDC42SE2, STAT4, BCL11B, JUNB, CD96, CD3E, PIK3IP1, ZEB1, ELMO2, TMEM191C, CYTH1, ALG13, DNAJB1, NELL2, GIMAP5, CD48, SDR42E2, P2RY8, RASA3, CD2, CD3D, ICOS, PCSK1N, DOCK10, TCF7, ATM, CD3G, PGAP1, PBX4, SEMA4D, FLT3LG, CDK11A, BLOC1S4, GJB6, SPOCK2, CRTC3, RHOH, WHAMM, CD6, JOSD1, FAM177A1, CD247, RORA, SFXN1, GCC2, RCAN3, CAMK4, ITK, ZNF331, BIRC3, SH2D3A, ABLIM1, SNRK, TNFAIP3, MGAT4A, SEPTIN1, ARHGEF1, HAUS3, DGKA, IL4R, PLAT, SBDS, KCNA3, CD28, RGPD5, PDCD4, CD69, FOXP1, SH3YL1, BATF, AP3M2, CCDC57, TNFSF8, SEC14L2, RBAK-RBAKDN, FXYD7, SGTB, CNOT6L, CUBN, MTFP1, ANKRD12, GPRIN3, NFATC1, ZFYVE28, IL21R, LENG9, TRABD2A, STAT3, P2RY10, PRKCH, CXCR5, FYN, BAZ1A, DDX24, PDE3B, RNF125, ANKRD49, RASGRP1, POLR3E, TNFRSF25, CCR7, PRKCA, FAM76A, CDC37L1, LEPROTL1, TSHZ2, DUSP8, GIMAP7, CD5, TBC1D4, RASSF3, PRMT2, KLF12, HABP4, PHF1, BCL9L, PHF20, GPRASP1, SMCHD1, ABTB3

Column: BLOOD_BLD-2024-027692-mmc9.xlsx-Zhang_et_al-Unnamed_46
Genes (202): N4BP2L2, CHMP7, CD3G, CTBS, CD6, FHIT, CCR7, SLFN5, CD48, ANKRD12, TOMM7, MOAP1, CAMK4, G3BP2, EVL, TCF7, TRAF1, BLOC1S4, SMAP2, SETD1B, PPP2R2D, MPHOSPH8, ANK3, POLR3E, TSHZ2, SH3YL1, LTB, TCP11L2, ABTB3, TNFRSF25, CD28, BCL9L, THAP5, GCC2, PDE3B, PDCD4, LYPD3, MTR, PLEKHA1, SYTL3, MGAT4A, PRKCH, RHOH, STAT4, SFXN1, RBL2, GIMAP2, WDR89, FBXW4, STK4, SH2D3A, ETS1, ZC3H6, HELB, ZEB1, SFI1, TNFAIP3, ABLIM1, NDFIP1, MAML2, RCAN3, JMY, ARRDC2, CCDC141, AK5, FYN, ERCC5, DHX36, CDKN1B, PIK3IP1, RORA, IL32, PITPNC1, IL4R, GGPS1, PCSK7, SKAP1, IL7R, HAUS3, SESN3, NUDCD3, ZNF274, SEC14L2, CCDC66, PHF20, ICOS, TNFSF8, P2RY10, MSL3, CEP120, CD69, PRKCA, RNF125, STAT3, ZNF506, DOCK10, ANXA2R, RESF1, RIC3, EEIG1, TBC1D4, ZNF331, CYTH1, PHLDB3, NCK2, AGPAT5, CD2, MAD1L1, LMO7, HABP4, CCDC57, SEPTIN1, MAL, USP36, OXNAD1, SERINC5, SMCHD1, NELL2, TESPA1, BIRC3, FLT3LG, CD3E, GIMAP1, AP3M2, CLEC2D, CSGALNACT1, CDC37L1, FOXP1, CDR2, CRTC3, PLCL1, GPRASP1, ADTRP, CD3D, SFMBT1, SHISAL2A, TRAT1, UBE2B, IKZF1, FAM177A1, ANKRD49, ATM, TRABD2A, KCNA3, NOSIP, SC5D, CD5, CD247, ADPRM, DPP4, ITK, KLF12, MTFP1, ZBTB37, TRAF3IP3, CNOT6L, SPOCK2, ASTE1, ARHGEF1, ADD3, CCSER2, GIMAP7, INPP4B, ORMDL1, SLC25A45, CYTIP, LEF1, PREPL, TXK, CD55, BCL11B, LCK, RASGRP1, RASA3, APBA2, MBP, LEPROTL1, SDR42E2, TCEA3, IPCEF1, SLFN12L, FBLN7, STK38, AAK1, RNF216, DGKA, PASK, P2RY8, GARRE1, PRMT2, RASSF3, R3HDM2, STMN3, GIMAP5, ANKRD44, WHAMM, ZBTB25, ITPKB, KLF2, TC2N, TGFBR2, SGTB

Column: BLOOD_BLD-2024-027692-mmc9.xlsx-Zhang_et_al-Unnamed_47
Genes (110): GIMAP7, PASK, CYTIP, FAM177A1, PLEKHA1, STMN3, OXNAD1, NCK2, AK5, NOSIP, MAD1L1, BIRC3, P2RY10, CD28, SH2D3A, AAK1, SKAP1, GCC2, TBC1D4, ZBTB25, RASSF3, MTFP1, GIMAP1, FBLN7, SEPTIN1, TCEA3, GIMAP5, SFMBT1, PIK3IP1, CCDC57, SFI1, TRAT1, ANKRD49, GPRASP1, GIMAP2, ARHGEF1, FHIT, ITK, TOMM7, LTB, RIC3, SLC25A45, LEF1, ATM, CD3D, CD2, NELL2, AP3M2, LCK, PDE3B, ZEB1, IL32, MAL, MGAT4A, TESPA1, EVL, CD3G, KCNA3, CD6, CAMK4, IKZF1, CCR7, TNFSF8, EEIG1, RCAN3, GARRE1, CD3E, SC5D, CD5, PRMT2, SERINC5, LYRM9, ABLIM1, TCF7, FLT3LG, POLR3E, SHISAL2A, BCL11B, IL7R, SGTB, NDFIP1, TRAF3IP3, SPOCK2, CD7, ANXA2R, CHMP7, BLOC1S4, SDR42E2, CDC37L1, APBA2, TRABD2A, CD247, IPCEF1, CD48, TSHZ2, HABP4, ITPKB, PLCL1, SEC14L2, DGKA, ADPRM, LEPROTL1, PRKCA, KLF2, STAT4, TXK, ZNF331, ADTRP, RPL17, SH3YL1

Column: BLOOD_BLD-2024-027692-mmc9.xlsx-Zhang_et_al-Unnamed_48
Genes (148): TNFSF8, GJB6, TOMM7, MAL, FBXW4, LEF1, MPHOSPH8, TCP11L2, SKAP1, PRMT2, SLC25A45, ZNF506, DOCK10, ABLIM1, CD3D, ZBTB25, SEC14L2, SHISAL2A, CD3E, GZMM, PRKCH, ORMDL3, CNOT6L, OXNAD1, SERINC5, G3BP2, SH3YL1, TESPA1, JMY, GIMAP1, LEPROTL1, RESF1, CCSER2, ANKRD49, ITK, PLEKHA1, NOSIP, STMN3, ZNF331, CD28, TBC1D4, SYNRG, CAMK4, LCK, LYRM9, SH2D3A, WDR89, PIK3IP1, SLFN5, EEIG1, RAB33A, POLR3E, BCL11B, WHAMM, ZEB1, ABTB3, CDR2, PTPN4, MOAP1, FAM177A1, CD6, N4BP2L2, CDC37L1, ANXA2R, RBL2, TTC14, S100B, MTFP1, AK5, ARHGEF1, CCDC66, BLOC1S4, IL32, SFXN1, CARS1, CD8A, CLEC2D, RCAN3, SDR42E2, RHOH, TRABD2A, ATM, CDKN1B, ITPKB, CD3G, CD48, CD96, TXK, ETS1, CD8B, RIC3, NSG1, RPL17, ANKRD44, NDFIP1, HABP4, IL7R, PDE3B, SETD1B, IPCEF1, TRAF3IP3, EVL, RASSF3, THAP5, DIP2A, MGAT4A, TOB1, NELL2, SEPTIN1, APBA2, P2RY10, CD2, SPOCK2, GPRASP1, NKAP, STK17A, GIMAP7, PRKCA, PASK, SFI1, PDCD4, CCDC57, ADPRM, GPR155, GARRE1, FLT3LG, TGFBR2, CCR7, SC5D, CHMP7, GCC2, PCSK1N, LSR, GGPS1, CD7, SGTB, AAK1, SFMBT1, DGKA, TCF7, TCEA3, IKZF1, RNF125, GIMAP5, SNRK, PREPL, MT1F, STAT4

Column: BLOOD_BLD-2024-027692-mmc9.xlsx-Zhang_et_al-Unnamed_49
Genes (249): RIC8A, LSM14B, CDK11A, FBXO2, DHX36, PDCD4, CCL3L3, GUK1, SIRT2, ARHGAP9, CDC42SE2, TUBA4A, RORA, PIK3R1, FYN, EIF5A2, SP140, PTPRJ, NFKB1, MXD4, PRKCH, SLC38A1, THAP7, TGFB1, CALM1, IMP3, SIRT7, PPP1R13B, PPP1R16B, DDX24, SYAP1, CORO7, CSNK1D, RNF125, FCRL6, CD3D, CCL5, ZFYVE28, MVB12B, EIF1, PTPN7, CD69, SAMD3, TENT4B, IFIT2, KLRG1, RUNX3, XCL2, HELB, BCL11B, FXYD7, LBH, METRNL, TNF, TAGAP, MCOLN2, HERPUD2, SH2D2A, TSPYL2, PPP2R5C, JAK1, APOBEC3G, EPC1, GZMM, IRAG2, TNFAIP3, RNF19A, SLC35E1, JOSD1, VAV3, GBP5, CWF19L2, LYAR, ABI3, TINF2, P2RY8, CD96, MPZL3, CRTAM, ZBP1, ABHD17A, CCL3L1, DNAJB1, GALM, SH2D1A, PYHIN1, FAM177A1, SLA2, GABARAPL1, ANXA2R, PGRMC2, DUSP2, TNFRSF9, GATA3, LMBR1L, RASA2, IL32, PMAIP1, GZMK, CD160, USP11, LAG3, JMY, RASA3, NKG7, CD3E, DNAJB6, ETS1, SRSF7, LENG1, ZNF682, RAB8B, IFRD1, TRAPPC10, OFD1, NR4A2, ST3GAL5, RNF166, PTPRC, CREM, TENM1, CMC1, TNFSF8, CLEC2D, RALGAPA1, RGS1, JMJD6, PHF1, PIK3IP1, BANP, ENC1, P2RY10, KLRD1, CNOT6L, CCNH, BRD1, CCSER2, RANBP2, CNOT1, HAUS3, RHOH, ISG20, CBLB, POFUT2, TBX21, IDI1, BCL9L, TIGIT, PITPNC1, SRRT, MAF, LAX1, SRSF5, PTGDR, ATG2A, BTG1, CDK17, BLOC1S4, OSBPL7, GZMA, RESF1, HLA-A, AUTS2, CD2, STK17A, AGO2, CASZ1, GLS, MTFP1, GZMH, EML4, ZAP70, IFIT3, N4BP1, CLK1, CD6, IL10RA, SLA, MXRA7, HCST, TENT5C, BMAL1, CXCR4, AKNA, SIPA1, ZDHHC6, CD7, CXCR3, SYTL3, ITK, F2R, SBDS, LYST, RBM34, CEMIP2, CD8A, DBF4, PTPN22, IL2RB, ARAP2, PARP8, CST7, EEIG1, SKAP1, TRAT1, GALNT11, SPOCK2, WIPF1, LITAF, USP36, LTA, MED10, CTSW, CD3G, LCK, LEPROTL1, PLAAT4, ZBTB1, PRDM1, IFNG, AMIGO2, FNBP1, CD8B, ZNF331, PARD6G, ZFPM1, GLCCI1, CCDC93, PATL2, STAT4, GGA2, ATXN1, CD247, SLFN12L, REL, BCAS2, RASGRP1, CCL4, ST8SIA1, CCL3, CEBPZ, EXOSC6, CTDP1, PLEKHA2, TSEN54, CD5, IL21R, DUSP8, XCL1

Column: BLOOD_BLD-2024-027692-mmc9.xlsx-Zhang_et_al-Unnamed_50
Genes (198): BTG1, SKAP1, SRSF7, TC2N, CD3E, BRD1, GBP5, TLE1, OXNAD1, GABARAPL1, AQP3, CCSER2, CCL5, GZMM, PLEKHF1, GNLY, TNFAIP3, AKNA, HERPUD2, LEPROTL1, POFUT2, TTC39C, ZBTB16, LCK, MPZL3, STK17A, CD96, KLRB1, LITAF, CCNH, SPTY2D1, GZMA, PHF1, APOL3, SYTL3, GALM, LBH, SYTL2, IL4I1, APOBEC3G, DDX24, TMEM120B, RNF125, CD160, DNAJB1, GPR65, CD3D, TCF7, ZNF331, DIP2A, MGAT4A, INTS6, LTA, NCR3, DNAJB9, GTF3C1, RNF166, PDCD4, CEBPZ, SLA, TGFB1, SLC4A10, PHACTR2, GATA3, CNOT6L, ZDHHC18, CDC42SE2, DPP4, SNRK, CDK11A, CD69, RNF115, TSEN54, CDK17, MED10, CREM, RUNX3, TSPYL2, PPP2R5C, BRD9, SAMD3, JAK1, SH2D1A, FAM177A1, PRDM1, STAT4, SKI, KLRG1, TENT5C, LSM14B, ZFPM1, TRAT1, BCL11B, MLLT6, CTSW, DUSP8, SDR42E2, PYHIN1, TNFRSF25, DUSP2, N4BP3, TRAPPC10, ATG2A, SLC38A1, IL21R, PLEKHA2, IL7R, ZNF276, BMAL1, ADRB2, PRF1, NR4A2, MAEA, AUTS2, IL32, MXD4, PARP8, YIPF5, CWF19L2, MYBL1, LSR, N4BP1, SPOCK2, RASGRP1, GZMK, PBX4, DBF4, TBX21, PTPRJ, NKG7, PRR5, ZAP70, KIF5C, CD8A, PRKCH, CD3G, ERN1, CD7, SH2D2A, RASA3, SLFN12L, RASA2, GALNT11, LAG3, ARL4C, SP140, EIF5A2, ST3GAL5, FLT3LG, NFKB1, EEIG1, CIB1, SLC7A5, CD6, COG3, LYAR, NR1D2, ABCB1, METRNL, DUSP16, B3GNT2, PIK3IP1, ZFYVE28, CTDP1, LAX1, AAK1, FYN, TENM1, PERP, MTFP1, CAMK2N1, SYNE2, RORA, PTPN22, CCR6, MVB12B, CST7, RHOF, CDK5RAP1, EML4, CXCR3, KLRC1, IL18RAP, CALM1, JMY, FURIN, NCS1, PTPN4, AGO2, RALGAPA1, USP36, PDE4D, P2RY8, IL12RB1, SLC26A11, SEMA4D, JOSD1, BCL9L

Column: BLOOD_BLD-2024-027692-mmc9.xlsx-Zhang_et_al-Unnamed_51
Genes (341): RAB8B, PTPN22, UAP1, KIR3DL2, CEMIP2, HLA-C, PITPNC1, ZNF600, ZBP1, CCL3, TMC6, PLAAT4, CD96, TIGIT, IL18RAP, MRPL10, ADAMTS10, PAFAH2, PPP2R5A, GZMB, MXRA7, DIP2A, HAVCR2, CBLB, SPON2, GSAP, ZFYVE28, IFITM1, GPS2, AAK1, CDK11A, CD160, ZNF276, DOK2, FAM78A, PI4K2A, PARP8, SKAP1, CD300A, ARHGEF9, AKNA, MYOM2, GALNT11, TXK, TSPYL2, ETS1, ZNF394, KLRF1, CCSER2, NCR3, ZAP70, RNF125, SPPL2A, ITK, NCR1, DUSP11, ATG2A, TENT5C, CTPS1, MATK, B4GALT4, GIMAP4, SLC38A1, APBA2, LBH, ZNF836, PTGDR, ABCB1, LITAF, TSEN54, PRR5, DDX6, BRD1, HOPX, FCGR3A, NRBP1, SAMD3, TRAPPC10, COMMD5, NSMF, RAB11FIP4, SPSB3, ST3GAL5, RNF213, CLEC2B, CRY1, STK10, POFUT4, GIMAP7, CWF19L2, ZBTB1, NR4A2, OSBPL7, NCOA1, CALM1, CASZ1, FBXO2, IGF2R, EXOG, GTF3C1, BCL9L, GNG2, PYHIN1, FYN, LPCAT1, PDZD4, KLRC2, TENT4B, SUPV3L1, EIF5A2, SH2D2A, HLA-F, PCSK7, RASSF5, FCRL6, AXIN1, SLA, ATG12, RIC8A, TEN1, SACM1L, MADD, LAX1, LLGL2, ATP8A1, PLEKHA1, SIPA1, DUSP2, TTC14, CD247, ANKRD9, MEX3C, IDI1, SLC35A3, NCAM1, ISCA1, MGAT4A, KLRB1, RNF166, GZMH, IL12RB1, PTPRA, UTRN, ARK2C, ARHGAP9, TTC38, SPRTN, NPRL2, IRAG2, WDR74, KLRC1, DENND2D, PIF1, CSNK1D, PTPN7, RASA2, SAR1A, HSH2D, UBE2F, POLB, SORL1, FGFBP2, SH2D1A, PPP2R5C, NECAP1, XCL2, ZFAND2A, AUTS2, PTPRJ, SYTL2, DENND1C, IL2RG, AOAH, KIR2DL2, TBC1D10C, ABHD17A, PARP15, CDC42SE1, EFHD2, CARD11, KRT86, PATL2, IFITM2, CMC1, YES1, B3GNT7, BRD7, ZDHHC18, IL2RB, RALGAPA1, OCEL1, F2R, SLA2, TNFRSF1B, GZMA, ABI3, ADRB2, TCF25, RAP1GAP2, MLLT6, CEP78, SLFN13, NKG7, PRKCH, GK5, TLE1, MVD, PRF1, FAM177A1, SIRT2, MIB2, INPP5K, IFNG, CMTR2, PLEKHF1, STK4, RAMP1, CNOT6L, ASCL2, PRKX, ISG20L2, MXD4, JADE2, LAIR2, SCLT1, HMGXB3, PDE4D, GBP5, RWDD1, RNF115, S1PR5, ENC1, ATG9A, BMAL1, RUNX3, PLEKHA2, GNLY, RNF44, GZMM, ZNF778, STAT4, ST3GAL4, CNOT2, PRR5L, GPR65, CAPN15, TGFB1, CYB561D2, GNPTAB, CD7, KLHDC4, CCL4, RBM39, KLRD1, JOSD1, ITGAL, OSBPL5, TBX21, RORA, CLIC3, TMEM120B, GNAL, RASA3, VPS37B, SEMA4D, ANKRD49, YPEL1, CREM, EVL, SLFN12L, METRNL, MYBL1, DENND3, PWWP2B, CHST12, ITGAM, ARL4C, IFNGR1, SIRT7, MAP2K7, KIF3A, NFKBIB, HCST, SUN2, SLC5A6, TMEM170A, PILRB, PPIL2, MED10, APOBEC3G, RBM38, BTN3A1, RHOF, CHST2, SYNE2, SYNE1, SPTAN1, CTSW, PTPN4, BIN2, PTPRCAP, XCL1, MSMO1, JAK1, SIGIRR, SYAP1, SPATA13, GATA3, FAM53B, CCL5, ZC3H18, ZBTB16, HELZ, ARHGEF1, TERF1, PIK3R1, FGD3, LYAR, CASP8, MMP23B, PXN, ZNF571, DHRS1, TENM1, APOL6, TNFRSF18, ITGB2, PRDM1, LCK, CTDP1, APMAP, ADAM8, RASGRP1, SYTL3, SLC15A4, PLCG2, CDK17, TLE5, SH2D1B, WIPF1, CST7
